Paper: PMC12506351
Gene lists read by software from the paper's tables and supplementary files (Rummagene). Names were converted to human gene symbols, whatever the organism studied; row order is not kept.

Column: 12864_2025_12083_MOESM10_ESM.xlsx-Sheet_1-Gene
Genes (566): AHR, AR, ARID3A, ARID3B, ARID5B, ARNT, ASCL1, ASCL2, ATF1, ATF2, ATF3, ATF4, ATF5, ATF6, ATF7, BACH1, BACH2, BARHL1, BARX1, BARX2, BATF, BATF3, BCL11A, BCL11B, BCL6, BCL6B, BHLHE40, BMAL1, BPTF, CDC5L, CDX2, CEBPA, CEBPB, CEBPD, CEBPG, CEBPZ, CIC, CLOCK, CREB1, CREB3, CREB3L1, CREB3L4, CREM, CTCF, CTCFL, CUX1, CXXC1, CXXC4, DBP, DDIT3, DEAF1, DLX1, DLX2, DLX4, DLX6, DNMT1, DUX4, E2F1, E2F2, E2F3, E2F4, E2F5, E2F6, E2F7, E2F8, E4F1, EBF1, EBF3, EGR1, EGR2, EGR3, EHF, ELF1, ELF3, ELF4, ELK1, ELK3, ELK4, EMX1, EOMES, EPAS1, ERF, ERG, ESR1, ESR2, ESRRA, ETS1, ETS2, ETV1, ETV2, ETV4, ETV5, ETV6, ETV7, FEV, FEZF1, FLI1, FOS, FOSB, FOSL1, FOSL2, FOXA1, FOXA2, FOXA3, FOXC1, FOXD2, FOXE1, FOXG1, FOXH1, FOXJ2, FOXK1, FOXK2, FOXM1, FOXN3, FOXO1, FOXO3, FOXP1, FOXP2, FOXP3, GABPA, GATA1, GATA2, GATA3, GATA4, GATA6, GFI1, GFI1B, GLI2, GLI3, GLI4, GLIS1, GLIS2, GLIS3, GMEB1, GMEB2, GRHL1, GRHL2, GTF2B, HAND1, HAND2, HBP1, HES1, HES2, HEY1, HEYL, HHEX, HIC1, HIF1A, HIF3A, HINFP, HLF, HMBOX1, HMG20A, HMG20B, HMGA1, HNF1A, HNF1B, HNF4A, HNF4G, HOMEZ, HOXA1, HOXA2, HOXA4, HOXA5, HOXA6, HOXA9, HOXB13, HOXB4, HOXC5, HOXC6, HOXC8, HOXC9, HOXD1, HSF1, HSF2, IKZF1, IKZF2, IKZF3, IKZF5, IRF1, IRF2, IRF3, IRF4, IRF5, IRF9, ISL1, JDP2, JUN, JUNB, JUND, KDM2B, KLF1, KLF10, KLF11, KLF12, KLF13, KLF15, KLF16, KLF17, KLF3, KLF4, KLF5, KLF6, KLF7, KLF8, KLF9, KMT2A, LCORL, LEF1, LHX2, LHX9, LYL1, MAF, MAFB, MAFF, MAFG, MAFK, MAX, MAZ, MBD2, MECOM, MECP2, MEF2A, MEF2B, MEF2C, MEF2D, MEIS1, MEIS2, MGA, MITF, MIXL1, MLX, MNT, MSC, MSX1, MXD1, MXI1, MYB, MYBL2, MYC, MYCN, MYF5, MYNN, MYOD1, MYOG, MYRF, MZF1, NANOG, NEUROD1, NEUROG2, NFAT5, NFATC1, NFATC3, NFE2, NFE2L1, NFE2L2, NFIA, NFIB, NFIC, NFIL3, NFKB1, NFKB2, NFYA, NFYB, NFYC, NKX2-1, NKX2-2, NKX2-3, NKX2-5, NKX3-1, NR1H2, NR1H3, NR1H4, NR2C1, NR2C2, NR2F1, NR2F2, NR2F6, NR3C1, NR4A1, NR5A2, NRF1, ONECUT2, OSR2, OTX2, OVOL2, PATZ1, PAX3, PAX5, PAX6, PAX7, PBX1, PBX2, PBX3, PBX4, PDX1, PGR, PHOX2B, PITX3, PKNOX1, PLAG1, POU2F1, POU2F2, POU3F2, POU5F1, PPARD, PPARG, PRDM1, PRDM12, PRDM14, PRDM4, PRDM5, PRDM6, PRDM9, PROX1, RARA, RARG, RBAK, RBPJ, REL, RELA, RELB, REST, RFX1, RFX2, RFX3, RFX5, RUNX1, RUNX2, RUNX3, RXRA, RXRB, SALL4, SATB1, SCRT1, SCRT2, SETDB1, SIX1, SIX2, SIX5, SMAD1, SMAD3, SMAD4, SMAD5, SNAI2, SOX10, SOX13, SOX17, SOX2, SOX4, SOX5, SOX6, SOX9, SP1, SP2, SP3, SP4, SP5, SP7, SPDEF, SPI1, SPIB, SREBF1, SREBF2, SRF, STAT1, STAT2, STAT3, STAT4, STAT5A, STAT5B, STAT6, TAL1, TBP, TBX1, TBX2, TBX21, TBX3, TBX5, TBXT, TCF12, TCF3, TCF4, TCF7, TCF7L1, TCF7L2, TEAD1, TEAD2, TEAD3, TEAD4, TERF2, TET1, TET3, TFAP2A, TFAP2C, TFAP4, TFDP1, TFE3, TFEB, TGIF2, THAP1, THAP11, THRB, TLX1, TP53, TP63, TP73, TRPS1, TWIST1, UBP1, USF1, USF2, VDR, VEZF1, WT1, XBP1, YBX1, YY1, YY2, ZBED1, ZBTB11, ZBTB12, ZBTB14, ZBTB16, ZBTB17, ZBTB18, ZBTB2, ZBTB20, ZBTB26, ZBTB33, ZBTB42, ZBTB44, ZBTB48, ZBTB6, ZBTB7A, ZBTB7B, ZEB1, ZEB2, ZFHX2, ZFHX3, ZFP1, ZFP28, ZFP3, ZFP42, ZFP64, ZFP69B, ZFX, ZHX1, ZIC2, ZIM3, ZKSCAN1, ZNF10, ZNF101, ZNF121, ZNF133, ZNF134, ZNF140, ZNF143, ZNF146, ZNF148, ZNF157, ZNF175, ZNF18, ZNF184, ZNF189, ZNF197, ZNF2, ZNF205, ZNF213, ZNF217, ZNF22, ZNF224, ZNF236, ZNF24, ZNF250, ZNF257, ZNF260, ZNF263, ZNF264, ZNF266, ZNF274, ZNF280A, ZNF281, ZNF282, ZNF3, ZNF30, ZNF316, ZNF317, ZNF320, ZNF322, ZNF324, ZNF329, ZNF331, ZNF335, ZNF33A, ZNF34, ZNF341, ZNF35, ZNF350, ZNF37A, ZNF382, ZNF384, ZNF394, ZNF398, ZNF41, ZNF410, ZNF423, ZNF433, ZNF436, ZNF444, ZNF449, ZNF467, ZNF486, ZNF490, ZNF513, ZNF528, ZNF529, ZNF547, ZNF549, ZNF554, ZNF555, ZNF558, ZNF561, ZNF563, ZNF574, ZNF580, ZNF584, ZNF586, ZNF589, ZNF596, ZNF597, ZNF610, ZNF614, ZNF652, ZNF660, ZNF664, ZNF677, ZNF680, ZNF692, ZNF697, ZNF7, ZNF701, ZNF708, ZNF711, ZNF740, ZNF75A, ZNF76, ZNF766, ZNF768, ZNF770, ZNF778, ZNF791, ZNF792, ZNF8, ZNF816, ZNF84, ZNF85, ZSCAN16, ZSCAN22, ZSCAN29, ZSCAN30, ZSCAN31, ZSCAN4, ZSCAN5C, ZSCAN9, ZZZ3
